Paper: PMC8965442
Source: Rummagene, which extracts columns of genes from supplementary tables. Genes are given as human symbols even where the study used another organism, and not in the table's order.

Column: fnmol-15-825031.nxml--Unnamed_2
Caption: CEBPB as shared transcription factors regulating the switch genes obtained from six different arrays (**Table 4**)  Transcription factors shared between at least three arraysEGR1, ELK1, PPARG, GATA2, CREB1, STAT3, CEBPBSREBF2RELA, YY1STAT1GATA3ARNT, MYCJUNE2F4SREBF1GATA1
Genes (7): E2F4, GATA1, GATA3, JUN, SREBF1, SREBF2, STAT1

Column: Table_1.XLSX-Swtich_genes-Supplemental_Table_1_Switch_Genes
Caption: and GSE52946 respectively. The switch genes identified in the seven datasets are listed in **Supplementary Table 1**  Switch genes  Click here for additional data file
Genes (42): ACTN1, AHR, AKT3, ANOS1, ASAH1, ATP5PB, C2, C3AR1, CALB1, CALCOCO2, CBX5, CCL23, CD14, CENPB, CEP57, DARS1, DNAJC7, DPEP1, DTNA, EMP3, FURIN, GK, GTPBP1, GYS1, HIP1, HLA-F, KDM5C, LGALS3, PAFAH1B1, PGAM2, POLD2, POLD3, PTPRG, PXN, RARA, RARRES2, SELL, SERPINA3, SLC12A3, SLC25A1, SLC39A9, SRD5A1

Column: Table_1.XLSX-Swtich_genes-Unnamed_1
Caption: and GSE52946 respectively. The switch genes identified in the seven datasets are listed in **Supplementary Table 1**  Switch genes  Click here for additional data file
Genes (145): AKAP17A, AKAP8L, ALDH1A2, ALDH4A1, AMBRA1, AMER3, AP1S3, ARF6, ASB5, ASPM, ATP6V0C, AUTS2, AVL9, C3orf70, CC2D1B, CDC20B, CDRT15L2, CLCN4, CLTCL1, CUEDC1, CXorf58, DCAF7, DDX43, DHRS7, DHX37, DNTTIP1, DOC2B, DUS4L, DYM, DYNLRB1, E2F5, EFCAB13, EIF3G, ELP2, ENC1, ENO1, ENSA, FAM161A, FAM177B, FILIP1L, G6PC3, GK, GNG12, GNL3L, GON4L, GPR162, GPR180, HDDC2, HGSNAT, HPS4, HS2ST1, ICA1, IGIP, ILK, IMPA2, KAT8, KBTBD4, KCNN1, KMT5A, L2HGDH, LIN54, LPAR2, LXN, MAP3K6, MORN1, MRM2, MRPL27, MRPL30, MRPL4, MYL9, NACA, NDUFA11, NEU1, NSDHL, NUP153, NYAP1, OTUD4, OTUD5, P4HB, PABPC1L, PFN1, PI15, PIGO, PIP5K1A, PITPNM2, PLA2G2A, PLCE1, POFUT4, POLRMT, POR, PPIF, PPIH, PPM1G, PPP2R5C, PRDX5, PRLHR, PRMT5, PSMB4, PSMC4, PTGIS, RABAC1, RABEP1, RAMP2, RASGEF1B, RGS16, RPP25, RPP30, RPS15, SCP2D1, SELENOW, SLC27A4, SLC9A7, SMIM29, SMPD3, SNTG1, SP140L, SSTR2, STARD10, TECR, TESMIN, THAP5, TIMM22, TIMP3, TMED1, TMEM160, TPI1, TRAM2, TSLIG3A, TUBA1B, TUBB, TUBB3, TUBB4B, TUFM, TUSC3, TUT4, UBAC1, USE1, VRK3, WDR74, YRDC, YTHDF3, ZFAND2B, ZNF394, ZNF688, ZNRF1

Column: Table_1.XLSX-Swtich_genes-Unnamed_2
Caption: and GSE52946 respectively. The switch genes identified in the seven datasets are listed in **Supplementary Table 1**  Switch genes  Click here for additional data file
Genes (96): AADACL2, ACACB, ADCK2, ANK1, AP3D1, ARHGEF12, ARHGEF9, ASIC2, ASPM, ATM, ATP2A2, BEST3, BLZF1, CADM4, CC2D1A, CCKAR, CD82, CDA, CDC37, CEACAM1, CEP152, CEP57L1, CHLSN, CLVS1, COL8A1, COPS4, DNTTIP1, DTNA, DUSP19, EIF1B, ENC1, ERCC1, FANCI, FCF1, FKBP15, FTCD, GABRG3, GLCCI1, GML, GOLT1A, GOSR2, GRIA4, IDH1, IFNB1, ITGA7, KLHDC4, KLRG2, LACC1, LAMA4, LIMK2, LST1, MS4A6E, NEXMIF, NF2, NHSL1, NSD2, NUP58, OR5V1, OSM, PABPC1L, PABPC4L, PARVB, POR, PPIL2, PQBP1, PSPN, RNFT2, RPS6KA5, RUNX2, SCGN, SGCB, SIPA1L2, SLC22A16, SLC25A27, SMIM43, SMPX, SORT1, SPTLC1, SRSF8, SSX3, STAG1, STOM, STRA6, TAF11, TBX1, THBD, TKT, TP53AIP1, TTC6, TTC9C, UCHL5, ZIK1, ZNF157, ZNF318, ZNF442, ZNF688

Column: Table_1.XLSX-Swtich_genes-Unnamed_3
Caption: and GSE52946 respectively. The switch genes identified in the seven datasets are listed in **Supplementary Table 1**  Switch genes  Click here for additional data file
Genes (51): ABCA8, AJAP1, ASCL1, CA2, CASQ2, CDK2, CHAD, CIART, CLDN9, CNN1, COL4A1, DMRT2, DSEL, EID1, ENPP6, ERBB3, F10, GGT5, GGTLC1, HBA1, HBB, HBD, HOXB2, HOXD4, IL4R, KBTBD3, KCNK12, KLHL4, LRP4, MC1R, MIDN, MRAP, MUSTN1, NAPEPLD, NKD1, OMG, PCDH9, PEMT, PTCH1, RFTN2, SALL3, SERTAD4, SGCE, SHC4, SHROOM2, SLC6A1, SLCO1A2, SOWAHA, SPATA13, TMEM121, ZNF649

Column: Table_1.XLSX-Swtich_genes-Unnamed_4
Caption: and GSE52946 respectively. The switch genes identified in the seven datasets are listed in **Supplementary Table 1**  Switch genes  Click here for additional data file
Genes (132): ABHD14B, ACIN1, ADAM19, ADAM28, AFF3, ALDH1A1, ANAPC5, ANXA1, APBB1IP, ATP2B4, AVIL, B3GAT1, B4GALNT4, BLNK, C21orf91, C3, CABYR, CASP4, CD34, CD68, CDH4, CDH5, CELF3, CHFR, COL12A1, COL16A1, COL18A1, COL23A1, COL6A2, COPS9, CP, CPM, CRAMP1, CSNK1G2, CTDNEP1, CTSS, CYBB, DCLK1, DENND3, DLG5, DRD2, EDN1, EPAS1, EPS8, FAP, FBRSL1, FKBP11, FNDC3A, GAS7, GATD1, GBP7, GDAP1L1, GFAP, GNAO1, GNG12, GSN, HIPK2, HNRNPUL1, IL4R, IQGAP1, ITGB4, KCMF1, KIF13B, KMT2D, LRRFIP1, LTBR, MAN2C1, MAP4K5, MCF2L, MPDZ, MYH7, MYO9B, NACC2, NAV1, NELL1, NLK, NR2C2, NRP1, OGFR, PARP14, PCF11, PECAM1, PHLDB1, PLEKHG2, PLIN2, PPCDC, PRPF18, PRPF3, PRR14, PRRC2B, PXN, RALGDS, RGS5, RNF128, RORB, RYR1, SACK1E, SALL2, SASH1, SCAF1, SCNN1G, SEMA3B, SFT2D2, SGSM2, SLCO2B1, SMARCA2, SNRNP70, SNX3, SP100, SRGN, STK38, STMN1, STRN, SYCP2, TCERG1L, TGIF1, TMEM65, TNRC6C, TNS2, TRPV2, TRRAP, TUT4, TXNIP, UBE2T, USP32, USP54, UTRN, VGF, WFDC11, YY1AP1, ZC3HAV1, ZMIZ1

Column: Table_1.XLSX-Swtich_genes-Unnamed_5
Caption: and GSE52946 respectively. The switch genes identified in the seven datasets are listed in **Supplementary Table 1**  Switch genes  Click here for additional data file
Genes (83): ADGRG7, AGPAT3, AIG1, AKAP13, ARL2BP, ASXL2, AVL9, BAAT, BTN3A3, BTNL9, CAMK2D, CASP12, CBX3, CD160, CD46, CDK6, CFI, CLDN1, CLNK, CRACD, DIAPH1, DNTT, DPYS, DUSP10, ENY2, EXOC2, FLT1, FOXP2, GCLM, GIMAP1, HNRNPDL, ICA1L, IFNA21, ITGBL1, ITPRID1, IZUMO2, KLK7, LOC728743, MAP3K14, MBD2, MED11, MIMS2, MRPL55, NAP1L1, NDE1, NDUFB2, OGA, PATJ, PHKB, PIK3R5, PPFIA1, PRKG1, PRMT6, PROSER2, PSME4, PSMF1, RAMAC, RNF115, SGPP2, SHLD1, SLC17A6, SLC49A4, SLC9B2, SMARCE1, SMC5, SNX2, SOS1, SPATS2, ST6GALNAC4, STK11, STT3A, TDRKH, TEX11, TOX3, TRIQK, TTN, UNC5C, VWA5B2, WSCD2, ZBTB8A, ZFPL1, ZNF160, ZPBP2
